Paper: PMC10800859
Source: Rummagene, which extracts columns of genes from supplementary tables. Genes are given as human symbols even where the study used another organism, and not in the table's order.

Column: fphar-14-1338260.nxml-TABLE_2-Targets; fphar-14-1338260.nxml-TABLE_3-Target_name
Genes (10): AURKB CCNE1 CDC25A CDC25B CDCA8 CDK1 EZH2 RANBP2 TOP2A TPR
